Paper: PMC5904105
Gene lists read by software from the paper's tables and supplementary files (Rummagene). Names were converted to human gene symbols, whatever the organism studied; row order is not kept.

Column: 41598_2018_24505_MOESM4_ESM.xls-Sheet1-Gene_Symbol
Caption: expression (p < 0.005) correlations, which correspond to 23 unique gene symbols (Supplementary Table **S5**)  Table S5
Genes (1442): ABAT, ABCC12, ABCC4, ABTB1, ABTB2, ABTB3, ACACB, ACADM, ACRBP, ACSL3, ACSS1, ACTB, ACTN4, ACTR1B, ACTR3, ACVR1B, ACVR1C, ADAM12, ADAM28, ADAM33, ADAMTS7, ADAMTSL2, ADAMTSL3, ADARB2, ADGRD1, ADGRL4, ADGRV1, ADIPOR2, ADORA2B, ADRA1A, ADRB2, AEBP1, AFAP1L1, AFAP1L2, AFTPH, AGBL5, AGO2, AGPAT1, AGR3, AGTR1, AHI1, AIRE, AKAP7, AKIRIN2, ALCAM, ALDH1A2, ALDH1L1, ALG12, ALG6, ALK, ALKBH3, ALX3, AMD1, AMFR, AMOTL1, ANK1, ANKHD1, ANKIB1, ANKRD13A, ANKRD28, ANKRD33B, ANKRD44, ANKRD45, ANKRD62, ANO5, ANOS1, ANP32E, ANXA6, AP1M2, AP2B1, AP3B2, AP4E1, APBA2, APBB1IP, APPL2, ARFGAP3, ARHGAP10, ARHGAP12, ARHGAP26, ARID1B, ARL15, ARL4A, ARL6IP4, ARMC8, ARMH1, ARPP21, ARSJ, ARSL, ASAP1, ASB10, ASPM, ATAD2B, ATG2B, ATG4B, ATP10A, ATP1A4, ATP2A3, ATP2C1, ATP6AP2, ATP7A, ATXN1, ATXN7L1, AUTS2, AXL, B3GALT5, BABAM2, BAIAP2, BANP, BASP1, BATF3, BBS1, BBX, BCAR1, BCOR, BCR, BEGAIN, BICD1, BICD2, BID, BKGD, BMP5, BMPR1B, BNIP3L, BOD1L2, BOP1, BRD2, BRF1, BRSK2, BRWD3, BSCL2, BSX, BTBD18, BTK, BTRC, C10orf88, C10orf90, C11orf24, C14orf132, C1GALT1, C1QL4, C1QTNF12, C1QTNF2, C1orf198, C20orf173, C21orf91, C2CD2, C2CD2L, C2CD4A, C5orf24, C5orf58, C6orf118, C6orf120, C6orf141, C8B, CA4, CABIN1, CACHD1, CACNA1A, CACNA1G, CACNA2D1, CACNA2D4, CACNB1, CACNB2, CADPS, CAMTA1, CAPN10, CAPN2, CAPZB, CARD11, CARMIL1, CASKIN2, CATSPERE, CAVIN3, CBLN1, CCDC112, CCDC13, CCDC146, CCDC25, CCDC39, CCDC77, CCL15, CCL2, CCN1, CCNB2, CCNG1, CCNL2, CCT2, CD109, CD209, CD274, CD300A, CD37, CD53, CD55, CD82, CDC25C, CDC42, CDC6, CDH22, CDH3, CDH4, CDIN1, CDK11B, CDKL5, CELF1, CELF2, CELF4, CENPF, CENPN, CEP112, CEP290, CEP70, CES4A, CFAP251, CFAP46, CFH, CHAC2, CHD1, CHD3, CHD7, CHFR, CHIA, CHPT1, CHRNA10, CHRNB3, CHRND, CHRNG, CHST8, CIAO2B, CILK1, CKLF, CLASP1, CLCC1, CLCN4, CLDN10, CLEC12A, CMIP, CMTM1, CNIH2, CNNM1, CNOT4, CNTN4, CNTN5, COG5, COG7, COL12A1, COL18A1, COL19A1, COPS8, COXFA4L2, CPB1, CPN1, CPPED1, CR1, CR1L, CREB3, CREB3L1, CREG1, CREM, CRLF1, CRLF3, CROT, CRX, CSK, CTNNA3, CTNNBL1, CTPS2, CTU1, CUX2, CXCL2, CYFIP2, CYP26A1, CYP46A1, CYRIA, CYTH1, D2HGDH, DAB2, DAXX, DAZL, DBH, DCBLD2, DCDC2, DCHS1, DCHS2, DCT, DCUN1D4, DDIT4, DDX1, DDX6, DECR2, DEFB135, DENND2D, DGAT1, DGCR8, DGKD, DGKH, DGKZ, DGUOK, DHDDS, DHX30, DHX58, DIAPH3, DIO3, DIP2C, DIRAS2, DISC1, DLG1, DLG4, DMBT1, DMD, DMRT2, DNAAF5, DNAH10, DNAH12, DNAJB14, DNAJC16, DNAJC21, DNAL1, DOCK2, DOK6, DOK7, DPEP2, DPY19L4, DPYD, DPYSL4, DRD2, DRD4, DSCAM, DTNB, DUOX2, DUS1L, DUSP23, DUSP28, DYNLL2, DZIP1, E2F5, E2F8, EBI3, ECE1, ECHDC2, ECSIT, EDARADD, EDIL3, EDNRB, EEF1AKMT1, EFNA3, EGFR, EGLN3, EHD4, EHMT1, EHMT2, EID2B, EIF1B, EIF2AK4, EIF4ENIF1, EIF4G2, EIF5A2, EIPR1, ELAC1, ELAC2, ELAVL3, ELAVL4, ELOVL1, ELOVL3, ELP1, EMSY, ENAH, ENDOV, ENOX1, EP400, EPB41L3, EPHA5, EPHB4, EPHB6, EPN1, EPS15L1, ERBIN, ERC2, ERCC6, ERG, ERI1, ESF1, ETHE1, ETNK2, ETS1, ETV5, ETV7, EVC, EVC2, EXT1, EXTL3, EYA4, F13B, FADS6, FAHD1, FAM110A, FAM117B, FAM120AOS, FAM135A, FAM149B1, FAM167A, FAM53C, FANCA, FANCL, FBP1, FBXL18, FBXO4, FBXO9, FBXW11, FCAR, FCHSD1, FCHSD2, FEM1C, FER, FER1L5, FER1L6, FGF11, FGF13, FGF14, FGF19, FGF3, FGFR2, FGFRL1, FGG, FHIP1A, FHL2, FHL3, FIGN, FKBP14, FLNC, FLOT1, FLT3, FLYWCH1, FMN1, FN3K, FNBP1L, FNDC3B, FNDC4, FNIP2, FOXJ2, FRAS1, FRS2, FUNDC1, FYCO1, FYN, GAB1, GAB2, GAB3, GAB4, GABPA, GABRA4, GABRB1, GABRB2, GAL3ST4, GALNT10, GALNT2, GALNT4, GALNT9, GAMT, GAPT, GARIN5A, GAS2L3, GASK1A, GCH1, GCLC, GFRA2, GGACT, GJC1, GLI3, GLIS2, GLMN, GLRA1, GLS2, GLT6D1, GLYCTK, GNAL, GNAS, GNB2, GNG12, GNG13, GNG4, GNL1, GOLGA1, GORASP1, GP1BB, GPATCH2, GPC4, GPHN, GPN1, GPNMB, GPR12, GPR155, GPX3, GRAMD2A, GRAP2, GREB1, GREB1L, GRIA3, GRID1, GRIN2A, GRIN2C, GRIN3B, GRK2, GRK4, GRM4, GSPT2, GSTA4, GSTO2, GTF2F2, GTPBP10, GUCY1A1, GUCY2C, GXYLT1, H2BC21, H3-3A, H4C5, HACD1, HACD2, HACL1, HADHA, HAPLN4, HAS3, HAUS4, HAVCR2, HDDC2, HDDC3, HES7, HEXB, HIVEP3, HLA-DPB1, HLA-DQB1, HLA-DRA, HLCS, HMBS, HMCN2, HMGB1, HMGN2, HNF1A, HNF4A, HNRNPH1, HNRNPLL, HNRNPU, HOMER1, HOXA6, HOXB4, HPCAL1, HPN, HSPD1, HSPE1, HSPG2, HTR1A, HTR3E, HTR5A, IARS2, IDH2, IDH3A, IDO2, IFNAR2, IFRD1, IGDCC4, IGF2BP2, IGF2R, IHH, IKZF2, IL13RA1, IL17RA, IL1RAPL1, IL22, IL23R, IL2RA, IL36R, ILK, IMMP2L, ING1, ING4, ING5, INPP5A, INPP5B, INPP5E, INSL6, INTS6, INTS7, IP6K3, IQCE, IQCJ-SCHIP1, IQUB, IRAK3, ISLR2, ISY1, ITFG1, ITIH5, ITM2C, IZUMO1R, JARID2, JAZF1, JRKL, KALRN, KAT2B, KAT6A, KATNA1, KATNAL2, KBTBD11, KBTBD2, KCNA4, KCNB2, KCND2, KCNJ12, KCNK9, KCNMA1, KCNN1, KDELR1, KDM1A, KDM2B, KEAP1, KIAA1217, KIAA1549, KIF19, KIF21A, KIF25, KIF2C, KIRREL3, KITLG, KLF7, KLHL13, KLHL15, KLHL24, KLRG2, KMT2C, KMT2E, KRABD3, KRTAP10-3, KRTAP10-7, KRTAP6-1, KRTAP8-1, LACTB2, LATS1, LBHD1, LCN8, LCN9, LDB2, LDHC, LDLRAD4, LDLRAP1, LEKR1, LEMD2, LEMD3, LFNG, LGR6, LHFPL6, LHX9, LILRB4, LIME1, LIN28A, LIN54, LINGO2, LMAN2L, LMNB2, LNX1, LONRF3, LPCAT1, LRCH1, LRP1B, LRP2, LRRC14, LRRC14B, LRRC36, LRRC7, LTA, LTBP2, LTBP3, LYPD5, LYPLA2, LZTFL1, MACROD1, MACROD2, MAD1L1, MAEL, MAFA, MAFF, MAGI1, MAGI3, MALL, MALRD1, MANBA, MAP1B, MAP2K6, MAP3K2, MAP4K3, MAPK12, MAPK8IP1, MAPKAPK5, MAPRE3, MARF1, MARK2, MAST1, MAST2, MAST3, MB21D2, MC1R, MC3R, MC5R, MCC, MCHR2, MCIDAS, MCM9, MCTP2, MDM2, MDM4, MED12L, MED13L, MED14, MED19, MED26, MED27, MEF2C, MEGF6, MEIS2, MEPCE, METAP1, METTL25B, MFSD8, MGAT5B, MICALL1, MID1, MIOX, MIPEP, MITF, MKX, MLPH, MMD, MMP17, MMP3, MMP9, MORC4, MOSPD2, MOV10L1, MPRIP, MPV17L, MRAS, MRFAP1, MRPL22, MRPS21, MRPS5, MRRF, MRTFA, MS4A14, MS4A3, MS4A4A, MSANTD2, MSANTD3, MSI2, MSRB2, MTFR1, MTG1, MTMR12, MTMR7, MTOR, MUC17, MUC21, MUC4, MYC, MYLK2, MYO1D, MYO1H, MYO5B, MYO6, MYOF, MYOM2, MYRIP, NAA11, NAA20, NAALADL2, NADK2, NAGS, NAP1L4, NARS1, NASP, NAT10, NAV2, NCAM1, NCBP3, NCF4, NCOA3, NCOR2, NDRG4, NDST3, NDUFA2, NDUFB10, NDUFS7, NEBL, NECAP2, NEDD9, NEFM, NEK3, NFASC, NFAT5, NFATC1, NFIX, NFKBIA, NFRKB, NFU1, NKX2-5, NKX6-2, NMB, NME4, NOCT, NOD1, NOL3, NOS1, NOS3, NOTCH1, NOXA1, NOXO1, NPFFR2, NPY4R, NR1H3, NR1H4, NR3C1, NR4A2, NR5A2, NREP, NRG1, NRP1, NRXN3, NUDT6, NUGGC, NUMB, NUP155, NXN, NXPH1, NYNRIN, OAF, OAZ1, OAZ2, ODAD2, ODAD3, OLFM1, OLFML2B, OLIG1, OPTN, OR2AK2, OR2B6, OR4K2, OR8B2, OR8D4, OR8U8, ORAI2, OSBPL10, OSBPL5, OSTN, OTOG, OTUD5, OTULINL, OTX1, OXCT1, OXR1, P2RX5, PABPC1, PABPC3, PACS2, PACSIN1, PAK3, PAQR3, PAQR8, PARD6G, PARP11, PARP12, PATJ, PATZ1, PAX1, PAX2, PBX2, PCBP3, PCCA, PCDH1, PCDHA10, PCDHB11, PCDHB7, PCMTD1, PDE11A, PDE1B, PDE2A, PDE4A, PDE4D, PDE6B, PDE6G, PDE9A, PDHB, PDIA2, PDK2, PDLIM5, PDZD2, PDZRN4, PEAR1, PELI1, PEX14, PEX7, PFKFB4, PFKP, PGGHG, PGM3, PGP, PGR, PHACTR4, PHF1, PHF14, PHF20L1, PHKA2, PHKG1, PHLDB1, PHLPP1, PI16, PI4K2B, PID1, PIGV, PIK3C2A, PIK3R6, PITX1, PITX3, PKIA, PKNOX1, PKP2, PLA2G4D, PLAU, PLCE1, PLCH2, PLCXD3, PLD1, PLEKHA1, PLEKHB2, PLEKHG4B, PLEKHH2, PLEKHH3, PLEKHM1, PLEKHO2, PLOD1, PLSCR2, PLXDC2, PLXNA2, PM20D2, PNCK, PNMA3, PNP, PODXL, POLD4, POLL, POMGNT1, POU3F3, POU6F2, PPFIA2, PPFIBP1, PPHLN1, PPID, PPIG, PPIL1, PPM1H, PPP1CB, PPP1CC, PPP1R13B, PPP1R16B, PPP1R37, PPP2R1A, PPP2R5A, PPP5C, PRAM1, PRCD, PRDM12, PRDM16, PRDM6, PRKACB, PRKAG2, PRKCH, PRKN, PRMT3, PRMT8, PRODH, PRORP, PROX2, PRPF38B, PRPF40B, PRPSAP2, PRR5, PRRG2, PRSS23, PRSS56, PRTG, PSD2, PSMA4, PSMA8, PSMB2, PSMB9, PSMD9, PSME1, PSORS1C1, PTCHD3, PTH2, PTPN12, PTPRE, PTPRK, PTPRN, PTPRN2, PTPRR, PWWP2A, PXDN, PXDNL, PYY, PZP, QRICH1, QTGAL, QTMAN, R3HDM1, RAB20, RAB27A, RAB37, RAB5IF, RAD23B, RAD54L, RADIL, RAI14, RAI2, RALGDS, RANGRF, RAPGEF4, RAPGEF5, RASGRP2, RASSF2, RB1CC1, RBM4, RCE1, RDH14, RDH16, RDX, RELCH, RERE, RFC5, RFX8, RGS12, RGS14, RGS16, RGS20, RHEB, RHOC, RHOT1, RIGI, RIMBP2, RIMS1, RIOX2, RND1, RNF11, RNF111, RNF130, RNF141, RNF17, RNF182, RNF19A, RNF20, RNF225, RNF39, RNF5, RNFT1, RNLS, ROBO2, ROR1, RORB, RP2, RPAP3, RPF2, RPH3A, RPL27A, RPP14, RPRD1A, RPS15, RPS24, RPS7, RPTOR, RRAGB, RRAS2, RRBP1, RSF1, RSPH1, RSU1, RUNX1, RUNX1T1, RUNX2, RUSF1, RXFP3, RYBP, SAAL1, SALL1, SAMD12, SANBR, SASH1, SATB2, SAXO5, SCAMP1, SCARA3, SCCPDH, SCFD2, SCRN1, SDK1, SEC23A, SEC24D, SEC61A2, SEC61G, SEMA3A, SEMA5A, SEMA6B, SERINC5, SERPINA1, SERPINB8, SESN1, SESTD1, SETBP1, SETD6, SGPP1, SH2B2, SH3PXD2B, SH3RF2, SH3RF3, SHANK2, SHISA7, SHISAL1, SHROOM2, SIAH3, SKAP1, SLC12A4, SLC15A4, SLC16A13, SLC17A8, SLC19A2, SLC1A2, SLC25A15, SLC25A22, SLC25A23, SLC29A1, SLC2A6, SLC30A10, SLC35A1, SLC35A3, SLC35A4, SLC35F3, SLC35F4, SLC36A4, SLC43A3, SLC45A1, SLC45A2, SLC4A5, SLC66A3, SLC6A12, SLC75A1, SLC7A4, SLCO3A1, SLIT1, SMAGP, SMARCA2, SMARCA5, SMARCC1, SMOC2, SMPD3, SNCAIP, SNRNP25, SOD1, SORBS2, SORL1, SOX21, SP3, SPAG16, SPAST, SPATA33, SPATA6, SPCS3, SPDYA, SPDYE4, SPECC1L, SPHK1, SPON1, SPRED3, SPSB4, SPTBN4, SRCIN1, SRD5A2, SRGAP3, SRP19, SRRM1, SSBP3, SSMEM1, SSPN, SSU72, ST18, ST6GALNAC3, STAG1, STARD13, STARD3NL, STK39, STK40, STOX2, STRAP, STX1A, STYK1, SUCLG2, SURF1, SVIL, SYF2, SYNJ1, SYTL3, SYTL5, TACC2, TAF9B, TAFA5, TAGAP, TAGLN3, TAMALIN, TAPBP, TAS2R8, TBC1D1, TBC1D14, TBC1D5, TBC1D8B, TBC1D9B, TBCD, TBL1X, TBL1XR1, TBL1Y, TC2N, TCEA3, TCF12, TCF25, TCF3, TCF4, TCF7L2, TDRD12, TDRD5, TDRD9, TEAD3, TEC, TECPR2, TECR, TEF, TEKT5, TENT4B, TENT5A, TERF1, TERT, TESK2, TEX9, TFAP2A, TFAP2D, TFDP2, TFEB, TFPI, TFR2, TG, TGFB3, TGIF1, TGM4, THAP2, THAP5, THNSL2, THOC2, THSD7A, THSD7B, TIMD4, TIMM10, TIMM29, TIRAP, TKTL2, TLCD3A, TLE1, TLE4, TMED8, TMEFF2, TMEM116, TMEM126B, TMEM132E, TMEM163, TMEM184C, TMEM192, TMEM232, TMEM254, TMEM51, TMEM52, TMEM8B, TMEM97, TMPO, TMTC2, TNFRSF10C, TNFRSF1A, TNFSF8, TNMD, TNPO1, TNR, TNRC18, TNRC6A, TOLLIP, TOM1, TOP1MT, TOX, TPCN2, TPH2, TPM3, TPTEP2-CSNK1E, TRAPPC12, TRAPPC4, TRAPPC9, TRIB2, TRIM13, TRIM24, TRIM36, TRIM47, TRIM6, TRIM9, TRMT61B, TRMT9B, TRPC4AP, TSC2, TSEN34, TSHR, TSLIG3A, TSNARE1, TSPAN17, TSPAN4, TTC28, TTC39C, TTC8, TUBE1, TUBGCP2, TVP23A, TYSND1, UACA, UBE2A, UBE2D3, UBE2L6, UBE2V1, UBR3, UBR5, UBTD1, UBXN2A, UCK1, UGGT2, UNC5A, UNC79, UPB1, UPF2, UPK3B, UQCC4, UQCRFS1, USF3, USH2A, USP15, USP46, USP9X, UTP11, VAC14, VAPA, VEPH1, VGLL4, VIM, VN1R4, VPS16, VPS26A, VPS33B, VPS4A, VWA3B, VWA5B2, WBP4, WDFY3, WDFY4, WDR11, WDR27, WDR33, WDR70, WDR76, WHAMM, WIZ, WNT7A, WRNIP1, WSCD1, XIRP2, XKR4, XKR5, XPNPEP1, XPO7, XYLT1, YAE1, YOD1, YPEL5, ZBED4, ZBTB25, ZBTB46, ZBTB48, ZBTB5, ZC3H15, ZC3HAV1, ZCCHC9, ZEB2, ZFHX2, ZFP1, ZFP64, ZFPM1, ZFR2, ZIC5, ZIK1, ZKSCAN1, ZMYND10, ZMYND12, ZNF146, ZNF224, ZNF233, ZNF25, ZNF275, ZNF282, ZNF33B, ZNF343, ZNF354B, ZNF395, ZNF398, ZNF423, ZNF449, ZNF462, ZNF48, ZNF525, ZNF547, ZNF555, ZNF576, ZNF595, ZNF606, ZNF613, ZNF655, ZNF662, ZNF709, ZNF718, ZNF75D, ZNF766, ZNF785, ZNF800, ZNF804B, ZNF821, ZNF831, ZNF839, ZPBP, ZSCAN16, ZSCAN31

Column: 41598_2018_24505_MOESM3_ESM.xls-A-Gene_Symbol
Caption: or DMRs (p < 0.005), of which 245 correspond to unique genes (Supplementary Table **S2**)  Table S2
Genes (172): ADGRE5, ADGRL3, AGTR1, AKIRIN2, ALCAM, ALDH1A2, ALK, ALKBH3, ALX3, ANKRD62, APPL2, ARPP21, ARSJ, ATP1A4, BEGAIN, BOD1L2, BOP1, BRSK2, BRWD3, C5orf24, CACNA2D4, CAMTA1, CARD11, CFAP46, CHIA, CHPT1, CHRND, CHST8, CLCN4, CLEC12A, CTU1, CUX2, CXCL2, CYFIP2, CYP46A1, DCDC2, DEFB135, DIP2C, DOCK2, DZIP1, E2F8, EDIL3, EIF2AK4, EIPR1, ELAVL3, EPHB4, ERCC6, ETV7, FBP1, FER1L6, GMCL2, GNAL, GNAS, GPX3, GREB1, GRIN2A, GRIN3B, GTPBP10, GUCY1A1, HIVEP3, HLA-DPB1, HLA-DQB1, HLA-DRA, IDO2, IGDCC4, IHH, IL36R, INSL6, IRAK3, ITIH5, KALRN, KBTBD11, KRTAP10-3, KRTAP10-7, LCN9, LDHC, LILRB4, LIN28A, LIN54, LRP2, LRRC14B, LRRC7, LYPD5, LZTFL1, MAEL, MAFA, MC1R, MDP1, MOV10L1, MPV17L, MUC17, MYOM2, NAA11, NDUFA2, NEFM, NKX6-2, NOL3, NOS1, NOTCH1, NPFFR2, NR3C1, OAZ2, OLFM1, OLIG1, OR8B2, ORAI2, PAQR8, PAX2, PDK2, PELI1, PGR, PITX3, PKIA, PLSCR2, POU3F3, POU6F2, PPFIA2, PPP1R37, PRMT8, PRPSAP2, PSMB9, PTPRN2, PXDN, RAB27A, RADIL, RASSF2, RFX8, RGS12, RIMS1, RNF141, RNF17, RNF39, SALL1, SEC61G, SERPINA1, SETD6, SH2B2, SHROOM2, SLC16A13, SLC25A15, SLC35F4, SLC43A3, SMARCA2, SMOC2, SPON1, SPRED3, SSPN, ST18, SULT1A1, TACC2, TAFA5, TESK2, TFPI, TGM4, THNSL2, TKTL2, TMEM97, TNFRSF10C, TNFRSF1A, TOM1, TOP1MT, USP15, VGLL4, ZFPM1, ZIC5, ZMYND10, ZNF233, ZNF275, ZNF655, ZNF785, ZPBP, ZSCAN16

Column: 41598_2018_24505_MOESM3_ESM.xls-B-Gene
Caption: or DMRs (p < 0.005), of which 245 correspond to unique genes (Supplementary Table **S2**)  Table S2
Genes (202): ADGRE5, ADGRL3, ADGRL4, AGPAT1, AGTR1, AKIRIN2, ALCAM, ALDH1A2, ALDH1L1, ALK, ALKBH3, ALX3, ANKRD62, APPL2, ARPP21, ARSJ, ATP1A4, BEGAIN, BOD1L2, BOP1, BRSK2, BRWD3, C5orf24, CACNA2D4, CAMTA1, CARD11, CFAP251, CFAP46, CHAC2, CHIA, CHPT1, CHRND, CHST8, CLCN4, CLEC12A, CROT, CTU1, CUX2, CXCL2, CYFIP2, CYP46A1, DCDC2, DEFB135, DIO3, DIP2C, DMRT2, DOCK2, DZIP1, E2F8, EDIL3, EIF2AK4, EIPR1, ELAVL3, EPHB4, ERCC6, ETV7, FBP1, FER1L6, GMCL2, GNAL, GNAS, GPX3, GREB1, GRIN2A, GRIN3B, GTPBP10, GUCY1A1, HIVEP3, HLA-DPB1, HLA-DQB1, HLA-DRA, HSPD1, HSPE1, IDO2, IGDCC4, IHH, IL36R, INSL6, IRAK3, ITIH5, IZUMO1R, KALRN, KBTBD11, KRTAP10-3, KRTAP10-7, LCN9, LDHC, LILRB4, LIN28A, LIN54, LRP2, LRRC14B, LRRC7, LYPD5, LZTFL1, MAEL, MAFA, MC1R, MCHR2, MDP1, MOV10L1, MPV17L, MTARC2, MUC17, MYOM2, NAA11, NDUFA2, NEFM, NKX6-2, NOL3, NOS1, NOTCH1, NPFFR2, NR3C1, NREP, OAZ2, OLFM1, OLIG1, OR8B2, ORAI2, OTX1, OXCT1, PAQR8, PAX2, PDK2, PELI1, PGR, PITX3, PKIA, PLSCR2, POU3F3, POU6F2, PPFIA2, PPP1R37, PRMT8, PRPSAP2, PSMB9, PSMD9, PTPRN2, PXDN, RAB27A, RADIL, RASSF2, RFX8, RGS12, RIMS1, RNF141, RNF17, RNF39, RNF5, SALL1, SDK1, SEC61G, SERPINA1, SETD6, SH2B2, SH3RF3, SHROOM2, SLC16A13, SLC25A15, SLC35F4, SLC43A3, SLC6A12, SMARCA2, SMOC2, SPAG16, SPON1, SPRED3, SSPN, ST18, SULT1A1, TACC2, TAFA5, TESK2, TFAP2A, TFPI, TGM4, THNSL2, TKTL2, TMEM132E, TMEM97, TNFRSF10C, TNFRSF1A, TOM1, TOP1MT, TVP23A, UNC79, UPB1, USP15, VGLL4, YAE1, ZFPM1, ZIC5, ZMYND10, ZNF233, ZNF275, ZNF595, ZNF655, ZNF718, ZNF785, ZPBP, ZSCAN16
